Paper: PMC3913615
Gene lists read by software from the paper's tables and supplementary files (Rummagene). Names were converted to human gene symbols, whatever the organism studied; row order is not kept.

Column: 1471-2350-14-129-S2.xlsx-Gene_info-hg19_refGene_name2
Caption: non-synonymous, splice acceptor-site and donor-site and insertions/deletions mutation and then against available public databases (dbSNP13**2**)  Additional file 2: Table S1List of genes that were enriched for sequencing  Click here for file
Genes (146): ABCA3, ADAM12, ADCY3, AKAP9, AKT1, APC, APC2, ARAP3, ARFGEF2, ARMC8, ATM, ATP8B1, ATR, BRAF, BRCA1, BRCA2, BRIP1, CCDC85A, CDH1, CDH20, CDKN2A, CHD5, CHEK2, CHGB, CHRNA9, CHST7, CIC, CNTN3, COL11A1, COL7A1, CPAMD8, CSMD1, CTNNA1, CTNNB1, CUBN, DBN1, DDX11, DESI2, DHDDS, DIP2C, DLG5, DNAH9, DPEP3, DYNC2H1, EFHC2, EGFR, EP400, EPG5, ERBB2, FAM107B, FAM171B, FLNA, FLNB, FLNC, FOXI1, FSCB, GATA3, GEN1, GLI1, GRIN2D, GTF3C3, GUK1, HDLBP, HRAS, HUWE1, ICAM5, IRAK2, JAK2, KCNG4, KIF14, KRAS, LRBA, LRRFIP1, LYST, MACF1, MAGEE1, MAMDC4, MAP1A, MAP2K4, MAP3K8, MTCL3, MUC17, MYCBP2, MYH1, MYLK4, NALCN, NEB, NF2, NME9, NOTCH1, NRAS, NRK, NUP214, OBSCN, OTOF, P3H2, PALB2, PAQR7, PARVA, PBRM1, PID1, PIK3CA, PIK3R1, PLEKHA8, PRKG2, PRP4K, PTCH2, PTEN, PTPRJ, RAD51C, RB1, RBM47, RBMX2, RFX2, RP1L1, SBNO1, SCN3A, SHE, SIX4, SLA, SLC44A1, SMAD4, SMG1, SORL1, SPTAN1, SRARP, STK11, SYNE2, SZT2, TADA2A, TDRD6, TECTA, TENM1, TG, TGFBI, TMEM123, TMPRSS6, TP53, TTN, UBE2G2, VEPH1, WWTR1, ZNF668, ZNF786, ZNF799, ZRSR2
